Source: Rummagene, which extracts columns of genes from supplementary tables. Genes are given as human symbols even where the study used another organism, and not in the table's order.

Genes (9): BAX, BCL2, EGFR, FOXO4, GAPDH, MDM2, PTEN, TP53, USP7
Column: turkjbio-44-145.nxml--Gene
Caption: qPCR primer sequencesUSP7ReverseMDM2P53BAXBCL2Caspase 3Caspase 7EGFRPTENFOXO4AktNF - κBGAPDH

Paper: PMC7478133
